Source: Rummagene, which extracts columns of genes from supplementary tables. Genes are given as human symbols even where the study used another organism, and not in the table's order.

Genes (11): ATP13A2 C19orf12 COASY CP DCAF17 FA2H FTL GTPBP2 PANK2 PLA2G6 VAC14
Column: 41531_2023_Article_496.nxml--Gene
Caption: statistically significant differences between cases and controls at MAF < 0.01 or MAF < 0.0**3**  Results of burden analysis at two minor allele frequencies for NBIA genes in PDATP13A2C19orf12COASYCPDCAF17FA2HFTLGTPBP2PANK2PLA2G6VAC14

Paper: PMC10079978
